Source: Rummagene, which extracts columns of genes from supplementary tables. Genes are given as human symbols even where the study used another organism, and not in the table's order.

Genes (1116): AAK1, ABAT, ABCB1, ABCC1, ABCC9, ABCG2, ABL1, ACACB, ACADM, ACE, ACHE, ACKR3, ACLY, ACOX1, ACP1, ACVR1, ACVRL1, ADA, ADAM10, ADAM17, ADAM33, ADAMTS4, ADAMTS5, ADCY1, ADCY2, ADCY5, ADH1A, ADH1B, ADH1C, ADIPOQ, ADK, ADORA1, ADORA2A, ADORA2B, ADORA3, ADRA1A, ADRA1B, ADRA1D, ADRA2A, ADRA2B, ADRA2C, ADRB1, ADRB2, ADRB3, AGPAT2, AGTR1, AHR, AHSA1, AKR1A1, AKR1B1, AKR1B10, AKR1C1, AKR1C2, AKR1C3, AKR1C4, AKT1, AKT2, AKT3, ALB, ALDH1A1, ALDH2, ALDH3A1, ALK, ALOX12, ALOX15, ALOX15B, ALOX5, ALOX5AP, ALPG, ALPL, AMPD3, AMY1A, ANPEP, AOC3, APEX1, APOB, APOD, APP, AR, ARG1, ASAH1, ATIC, ATM, ATP12A, ATP1A1, ATP2A1, ATR, AUH, AURKA, AURKAIP1, AURKB, AURKC, AVPR1A, AVPR2, AXL, BACE1, BACE2, BAD, BAX, BAZ2A, BAZ2B, BBC3, BCAT2, BCHE, BCL2, BCL2L1, BDKRB1, BDKRB2, BIRC2, BIRC3, BIRC5, BLK, BMP1, BMP4, BMX, BRAF, BRD2, BRD3, BRD4, BRDT, BRPF1, BRS3, BTK, C5AR1, CA1, CA12, CA13, CA14, CA2, CA3, CA4, CA5A, CA5B, CA6, CA7, CA9, CACNA1H, CACNA1S, CACNA2D1, CALCA, CALCRL, CALM1, CAMK2B, CAMK2D, CAMK2G, CAPN1, CAPN2, CASK, CASP1, CASP2, CASP3, CASP6, CASP7, CASP8, CASP9, CASR, CAV1, CBFB, CBR1, CCKAR, CCKBR, CCL11, CCL2, CCNA2, CCNB1, CCNB2, CCNB3, CCNC, CCND1, CCND2, CCND3, CCNE1, CCNE2, CCNT1, CCR1, CCR2, CCR3, CCR4, CCR5, CCR9, CD14, CD38, CD40LG, CD81, CDC25A, CDC25B, CDC25C, CDC42, CDC42BPA, CDC7, CDK1, CDK2, CDK4, CDK5, CDK5R1, CDK6, CDK7, CDK8, CDK9, CDKN1A, CELA1, CES1, CES2, CETP, CFD, CFTR, CHEK1, CHEK2, CHIA, CHRM1, CHRM2, CHRM3, CHRM4, CHRM5, CHRNA2, CHRNA3, CHRNA4, CHRNA5, CHRNA7, CHRNB3, CHRNB4, CHUK, CISD1, CLK1, CLK2, CLK3, CLK4, CMA1, CNOT7, CNR1, CNR2, COL1A1, COMT, COQ8B, CPB1, CPT1A, CPT2, CREBBP, CRHR1, CSF1R, CSK, CSNK1A1, CSNK1D, CSNK1E, CSNK1G1, CSNK1G2, CSNK2A1, CSNK2A2, CTNNB1, CTRB1, CTRC, CTSB, CTSC, CTSD, CTSG, CTSK, CTSL, CTSS, CTSV, CXCL10, CXCL11, CXCL2, CXCL8, CXCR1, CXCR2, CXCR4, CYCS, CYP11B1, CYP11B2, CYP17A1, CYP19A1, CYP1A1, CYP1A2, CYP1B1, CYP24A1, CYP27A1, CYP2A6, CYP2B6, CYP2C19, CYP2C9, CYP2D6, CYP3A4, CYP51A1, CYSLTR1, DAO, DAPK1, DAPK2, DAPK3, DBF4, DDAH1, DDX3X, DECR1, DGAT1, DHCR7, DHFR, DHODH, DIO1, DNASE1L3, DNM1, DNMT3A, DPEP1, DPP4, DPP7, DPP8, DPP9, DRD1, DRD2, DRD3, DRD4, DRD5, DSTYK, DUSP3, DUT, DYRK1A, DYRK1B, DYRK2, E2F1, E2F2, EBP, ECE1, ECI1, EDNRA, EDNRB, EEF2K, EGF, EGFR, EGLN1, EGLN3, EHHADH, EIF2AK2, EIF2AK3, EIF4A1, EIF6, ELANE, ELK1, ELOVL6, ENGASE, ENPP1, ENPP2, EP300, EPAS1, EPHA1, EPHA2, EPHA3, EPHA4, EPHA5, EPHA6, EPHA7, EPHA8, EPHB1, EPHB2, EPHB3, EPHB4, EPHB6, EPHX1, EPHX2, ERBB2, ERCC5, ERG, ERN1, ESR1, ESR2, ESRRA, ESRRB, ESRRG, EZH2, EZR, F10, F11, F12, F2, F2R, F3, F7, F8, FAAH, FABP1, FABP2, FABP3, FABP4, FABP5, FADS1, FAP, FASN, FBP1, FCER2, FDFT1, FEN1, FFAR1, FFAR2, FGF1, FGF2, FGFR1, FGFR3, FGFR4, FGR, FKBP1A, FKBP4, FKBP5, FLT1, FLT3, FLT4, FN1, FNTA, FOLH1, FOLR1, FOLR2, FOS, FOSL1, FOSL2, FPGS, FPR1, FPR2, FTO, FUCA1, FYN, G6PD, GAA, GABBR1, GABRA1, GABRA2, GABRA3, GABRA5, GABRA6, GABRB3, GABRG2, GAPDH, GART, GBA1, GBA2, GCGR, GCK, GHSR, GJA1, GLI1, GLI2, GLO1, GLRA1, GLUL, GOT1, GPBAR1, GPR119, GPR139, GPR35, GPR55, GPR84, GPR88, GPT2, GRB2, GRIA1, GRIA2, GRIK1, GRIK2, GRIK3, GRIN1, GRIN2A, GRK1, GRK2, GRK3, GRK5, GRK6, GRK7, GRM1, GRM2, GRM4, GRM5, GSK3A, GSK3B, GSR, GSTA1, GSTM1, GSTM2, GSTP1, GUSB, GYS1, HADHB, HAO1, HAO2, HAS2, HCAR2, HCK, HCN1, HCN4, HCRTR1, HCRTR2, HDAC1, HDAC10, HDAC11, HDAC2, HDAC3, HDAC4, HDAC5, HDAC6, HDAC7, HDAC8, HDAC9, HIF1A, HIPK1, HIPK2, HIPK3, HIPK4, HK1, HK2, HMGCR, HMOX1, HNF4A, HPGD, HPGDS, HPSE, HRH1, HRH2, HRH3, HRH4, HSD11B1, HSD11B2, HSD17B1, HSD17B14, HSD17B2, HSD17B3, HSD3B1, HSD3B2, HSF1, HSP90AA1, HSP90AB1, HSP90B1, HSPA5, HSPA8, HSPB1, HTR1A, HTR1B, HTR1D, HTR1F, HTR2A, HTR2B, HTR2C, HTR3A, HTR3B, HTR4, HTR6, HTR7, HTT, IARS1, ICAM1, IDE, IDH1, IDO1, IFNG, IGF1R, IGF2, IGFBP1, IGFBP2, IGFBP3, IGFBP4, IGFBP5, IGFBP6, IKBKB, IKBKE, IL10, IL1A, IL1B, IL2, IL4, IL6, ILK, IMPDH1, IMPDH2, INSR, IRAK1, IRAK4, IRF1, IRF3, ITGA2B, ITGA4, ITGAL, ITGAV, ITGB1, ITGB5, ITGB7, ITK, JAK1, JAK2, JAK3, JUN, KAT2A, KAT2B, KCNA3, KCNA5, KCNE1, KCNH2, KCNJ1, KCNJ11, KCNJ5, KCNJ6, KCNK2, KCNK3, KCNK9, KCNMA1, KCNN1, KCNN2, KCNN3, KCNN4, KDM1A, KDM3A, KDM4A, KDM4B, KDM4C, KDM4D, KDM4E, KDM5A, KDM5B, KDM5C, KDR, KIF11, KIF20A, KISS1R, KIT, KLK1, KLK2, KRIT1, LAP3, LBP, LCK, LDHA, LDHB, LDLR, LGALS3, LGALS9, LGMN, LIMK1, LIMK2, LIPA, LIPC, LIPE, LIPG, LNPEP, LRRK2, LTA4H, LTB4R, LYN, MAN1B1, MAN2A1, MANBA, MAOA, MAOB, MAP2, MAP2K1, MAP2K2, MAP2K3, MAP2K4, MAP3K1, MAP3K12, MAP3K14, MAP3K19, MAP3K20, MAP3K5, MAP3K7, MAP3K8, MAP3K9, MAP4K4, MAPK1, MAPK10, MAPK11, MAPK14, MAPK3, MAPK8, MAPK9, MAPKAPK2, MAPKAPK5, MAPT, MARK1, MARK2, MC1R, MCHR1, MCL1, MDH2, MDM2, MDM4, ME1, MELK, MERTK, MET, METAP2, MGAM, MGLL, MGMT, MIF, MKNK1, MKNK2, MME, MMEL1, MMP1, MMP10, MMP12, MMP13, MMP14, MMP15, MMP16, MMP2, MMP25, MMP26, MMP3, MMP7, MMP8, MMP9, MPEG1, MPG, MPI, MPO, MST1R, MT-ND4, MT-ND6, MTAP, MTNR1A, MTNR1B, MTOR, MTTP, MYC, MYLK, NAAA, NAALAD2, NAE1, NAMPT, NAT1, NCF1, NCOA1, NCOA2, NCOR1, NCOR2, NEK1, NEK2, NEK6, NEU2, NEU3, NEU4, NFATC1, NFE2L2, NFKB1, NFKBIA, NLRP3, NMUR2, NOD1, NOS1, NOS2, NOS3, NOTUM, NOX1, NOX3, NOX4, NOX5, NPC1L1, NPY5R, NQO2, NR1D1, NR1H2, NR1H3, NR1H4, NR1I2, NR1I3, NR3C1, NR3C2, NR4A1, NTRK1, NTRK2, NTRK3, NTSR1, NUAK1, NUDT1, NUF2, ODC1, OGA, OGT, OLR1, OPRD1, OPRK1, OPRL1, OPRM1, OXTR, P2RX3, P2RX7, P2RY1, PABPC1, PAK1, PAK2, PAK3, PANK3, PARP1, PARP10, PARP2, PARP3, PASK, PCNA, PCSK7, PDCD4, PDE10A, PDE11A, PDE1B, PDE1C, PDE2A, PDE3A, PDE3B, PDE4A, PDE4B, PDE4C, PDE4D, PDE5A, PDE7A, PDE8B, PDE9A, PDGFRA, PDGFRB, PDK1, PDPK1, PEPD, PFKFB3, PGD, PGF, PGGT1B, PGK1, PGR, PHKG2, PI4KB, PIK3C2A, PIK3C2B, PIK3C2G, PIK3CA, PIK3CB, PIK3CD, PIK3CG, PIK3R1, PIM1, PIM2, PIM3, PIN1, PIP4K2C, PIP5K1C, PITRM1, PKIA, PKM, PKN1, PLA2G10, PLA2G1B, PLA2G2A, PLA2G4A, PLA2G5, PLA2G7, PLAA, PLAT, PLAU, PLB1, PLCG1, PLD1, PLD2, PLEC, PLG, PLK1, PLK2, PLK3, PLK4, PNMT, PNP, POLB, POLK, PON1, POR, PPARA, PPARD, PPARG, PPIA, PPOX, PPP1CA, PPP2CA, PPP3CA, PREP, PRF1, PRKACA, PRKCA, PRKCB, PRKCD, PRKCE, PRKCG, PRKCH, PRKCI, PRKCQ, PRKCZ, PRKD1, PRKDC, PRKG1, PRKG2, PRMT1, PRMT3, PRMT6, PRMT8, PROKR1, PRSS1, PSEN1, PSEN2, PSMB5, PSMD3, PTAFR, PTGDR, PTGDR2, PTGER1, PTGER2, PTGER3, PTGER4, PTGES, PTGFR, PTGIR, PTGS1, PTGS2, PTK2, PTK2B, PTK6, PTP4A3, PTPN1, PTPN11, PTPN2, PTPN22, PTPN6, PTPRC, PTPRF, PTPRS, PYGL, PYGM, QPCT, QPCTL, RAC1, RAD51, RAF1, RARA, RARG, RASGRP3, RB1, RBP4, RELA, REN, RET, RGS4, RIOK2, ROCK1, ROCK2, RORA, RORC, ROS1, RPS27, RPS6KA1, RPS6KA2, RPS6KA3, RPS6KA4, RPS6KA5, RPS6KB1, RPS6KB2, RUNX2, RXRA, S1PR1, S1PR2, S1PR3, SAE1, SCARB1, SCD, SCN10A, SCN2A, SCN4A, SCN5A, SCN9A, SELE, SELL, SELP, SERPINA6, SERPINE1, SF3B3, SGK1, SHBG, SHH, SIGMAR1, SIRT1, SIRT2, SIRT3, SLC10A1, SLC10A2, SLC18A2, SLC19A1, SLC1A3, SLC22A12, SLC22A2, SLC22A6, SLC28A2, SLC28A3, SLC29A1, SLC2A1, SLC2A2, SLC2A3, SLC2A4, SLC46A1, SLC47A1, SLC5A1, SLC5A2, SLC5A4, SLC5A7, SLC6A2, SLC6A3, SLC6A4, SLC6A9, SLC8A1, SLC8B1, SLC9A1, SLPI, SMARCA2, SMO, SNCA, SOAT1, SOAT2, SOD1, SORD, SPHK1, SPHK2, SPP1, SQLE, SRC, SRD5A1, SRD5A2, SREBF1, SREBF2, SSTR1, SSTR2, SSTR3, SSTR4, SSTR5, ST6GAL1, STAT1, STAT3, STAT6, STK10, STK16, STK17A, STK17B, STK33, STS, SYK, TAAR1, TACR1, TACR2, TACR3, TAOK1, TAOK2, TAS2R31, TBK1, TBXA2R, TBXAS1, TDP1, TDP2, TDRD7, TEK, TEP1, TERT, TGFB1, TGFBR1, TGFBR2, TGM2, THBD, THRA, THRB, TK1, TK2, TKT, TLR4, TLR9, TMIGD3, TNF, TNFRSF1A, TNK2, TNKS, TNKS2, TNNC1, TNNI3K, TOP1, TOP2A, TP53, TRAP, TRAP1, TRPA1, TRPC6, TRPM8, TRPV1, TRPV3, TRPV4, TSPO, TTK, TTR, TUBB1, TUBB3, TXK, TXNRD1, TYK2, TYMS, TYR, TYRO3, UGCG, UGT1A1, UGT2B7, UTS2R, VAV1, VCAM1, VCP, VDR, VEGFA, VPS52, WEE1, WNK2, XBP1, XDH, XIAP, XPO1, YES1, YWHAG, ZAP70
Column: medi-101-e31009-s002.xlsx-Table2-Unnamed_1; medi-101-e31009-s004.xlsx-Table4-Supplementary_Table4_the_common_targets_of_DHJSD_and_OA

Genes (801): ABCB1, ACAN, ACE, ACOT11, ACP5, ACTA2, ACTB, ADA, ADAM10, ADAM12, ADAM17, ADAMTS14, ADAMTS15, ADAMTS3, ADAMTS4, ADAMTS5, ADAMTS9, ADAMTSL1, ADCY3, ADIPOQ, ADRB2, AEBP1, AGA, AGTR1, AIP, AKR1C1, AKR1C2, AKT1, ALB, ALDH1A2, ALK, ALOX5, ALPL, ANGPT1, ANKH, ANXA1, ANXA5, AP3D1, APOE, APOH, APP, ARID1B, ARL13B, ARSA, ARSH, ASPN, ATG3, ATM, ATP6V0A2, ATP7B, B2M, BCL2, BCL2L1, BCL2L11, BDNF, BGLAP, BGN, BLK, BLZF1, BMP1, BMP2, BMP4, BMP5, BMP6, BMP7, BRAF, BRCA2, BRD2, BRD3, BRD4, BSG, BST1, BTLA, BTNL2, C1R, C1S, CA10, CA2, CA3, CAGE1, CALCA, CALCR, CANT1, CANX, CARD16, CASC3, CASP1, CASP3, CASP8, CASP9, CASR, CAST, CAT, CCK, CCL1, CCL18, CCL2, CCL20, CCL3, CCL4, CCL5, CCN2, CCN6, CCND1, CCR1, CCR2, CCR5, CCR6, CCR7, CCT3, CD14, CD163, CD244, CD247, CD274, CD28, CD34, CD36, CD38, CD4, CD40, CD40LG, CD44, CD79A, CD80, CD86, CDH1, CDK1, CDK2, CDK4, CDKN1A, CDKN1B, CDKN2A, CEACAM16, CENPP, CFAP96, CFI, CFLAR, CHI3L1, CHIA, CHIT1, CHST11, CHST3, CHUK, CIITA, CILP, CLCN7, COG4, COG5, COL10A1, COL11A1, COL11A2, COL1A1, COL1A2, COL2A1, COL3A1, COL5A1, COL5A2, COL9A1, COL9A2, COL9A3, COMP, COMT, COX5A, CP, CPB2, CPT2, CR1, CRBN, CREB3L1, CREB3L3, CRH, CRP, CRYAA, CSF1, CSF1R, CSF2, CSF3, CSK, CTDSP2, CTLA4, CTNNB1, CTRL, CTSB, CTSD, CTSG, CTSK, CTSL, CX3CL1, CX3CR1, CXADR, CXCL1, CXCL10, CXCL12, CXCL2, CXCL5, CXCL6, CXCL8, CXCL9, CXCR3, CXCR4, CXCR5, CYCS, CYLD, CYP27B1, DCN, DDB1, DDR2, DDRGK1, DKK1, DMP1, DNMT1, DOCK11, DOT1L, DRD2, DSPP, EDEM2, EFEMP1, EFEMP2, EGF, EGFR, EIF2AK3, ELANE, ELN, EMP1, EMSY, ENG, ENO1, ENPP1, EP300, EPAS1, EPO, ERBB2, ERCC4, ERCC6, ESD, ESR1, ESR2, EXT1, EXT2, EZH2, F2, F2RL1, F3, F5, F7, F8, F9, FAM20C, FAS, FASLG, FBLN1, FBLN2, FBLN5, FBN1, FBN2, FCGR2A, FCGR2B, FCGR3A, FCGR3B, FCRL3, FGA, FGF1, FGF18, FGF2, FGF23, FGF3, FGF7, FGFR1, FGFR2, FGFR3, FKBP14, FLG, FLT1, FMO1, FMOD, FMR1, FN1, FOLR2, FOS, FOSL1, FOXM1, FOXP3, FRZB, FSTL1, FTO, GAA, GAL, GALNS, GALNT3, GAPDH, GBA1, GBA2, GBP4, GDF5, GDF6, GGA3, GGCT, GGT1, GGTLC3, GH1, GHR, GHRHR, GHRL, GLA, GLT8D1, GLYAT, GNA11, GNAS, GNL3, GNS, GPBAR1, GPI, GPR101, GPR33, GPT, GPT2, GRB2, GREM1, GRN, GSTA3, GUCY2C, GZMB, H2AC18, H3-7, HABP2, HAMP, HAPLN1, HAS1, HDAC1, HELLS, HFE, HGD, HGF, HIF1A, HLA-A, HLA-B, HLA-DPB1, HLA-DQA1, HLA-DQA2, HLA-DQB1, HLA-DRB1, HLA-DRB5, HMGB1, HNF4A, HNRNPL, HOXD10, HP, HPD, HPGD, HPS5, HPS6, HPSE, HRAS, HSD11B1, HSP90AA1, HSP90B1, HSPA4, HSPA5, HSPD1, HTR2A, HTRA1, IBSP, ICAM1, ICOSLG, IDH1, IDH2, IDS, IDUA, IFNA1, IFNB1, IFNG, IGF1, IGF1R, IGF2, IGF2R, IGFBP1, IGFBP2, IGFBP3, IHH, IKBKB, IKZF1, IL10, IL10RA, IL11, IL13, IL15, IL16, IL17A, IL17F, IL17RA, IL18, IL18BP, IL18R1, IL19, IL1A, IL1B, IL1R1, IL1RAPL2, IL1RN, IL2, IL22, IL22RA1, IL23A, IL23R, IL26, IL2RA, IL2RB, IL3, IL32, IL37, IL4, IL5, IL6, IL6R, IL6ST, IL7, INA, INS, IRAK3, IRF5, ITGA4, ITGAL, ITGAM, ITGB2, ITGB3, ITGB5, JAK1, JAK2, JAM3, JUN, KCNJ5, KCTD13, KDM1A, KDR, KIF22, KIF7, KIR2DS4, KIT, KL, KMT2D, KRAS, KRTAP10-1, LAMP1, LBR, LECT2, LEP, LEPR, LIF, LIG4, LMNA, LMNB1, LMX1B, LOC102724197, LOX, LOXL2, LPL, LRCH1, LRP1, LRP2, LRP5, LRRK2, LTA, LTB, LTBP1, LTBP2, LY96, LYZ, LZTS1, MACIR, MAEA, MAF, MAFB, MAP2K7, MAP3K8, MAPK1, MAPK14, MAPK3, MAPK8, MATN1, MATN3, MATN4, MBL2, MC1R, MCF2L, MDM2, MEFV, MEN1, MEPE, MET, MFAP5, MGP, MIA2, MICA, MIF, MITF, MMP1, MMP10, MMP12, MMP13, MMP14, MMP17, MMP2, MMP3, MMP8, MMP9, MPO, MRAP, MRC1, MTHFR, MTOR, MTX1, MYC, MYH11, MYLK, NAMPT, NCAM1, NCOA3, NFKB1, NFKB2, NFKBIA, NFKBIL1, NGF, NINL, NLRP1, NLRP3, NOD2, NOG, NOS2, NOTCH1, NPPC, NPY, NR1H4, NR1I3, NR3C1, NR4A2, NRAS, NSD2, NT5E, OCRL, OLAH, OPRD1, OPRK1, OPRM1, OPTC, OR1L1, OSM, OTOG, OTULIN, P2RX3, P3H1, P4HB, PADI4, PALM, PALMD, PCMTD1, PDCD1, PDZD11, PECR, PEPD, PF4, PHEX, PIGB, PIK3CG, PKLR, PLA2G2A, PLAU, PLAUR, PLEKHA7, PLOD1, PLOD2, PNOC, POMC, PPARA, PPARG, PRDM10, PREP, PRF1, PRG4, PRKAR1A, PRKG1, PRKN, PRL, PROCR, PRODH, PRRC2A, PRTN3, PSAP, PSTPIP1, PTEN, PTGES, PTGS1, PTGS2, PTH, PTH1R, PTHLH, PTK2B, PTPN11, PTPN22, PTPRC, PYCARD, RAC1, RECK, REL, RELA, RELB, RELN, RET, RETN, RUNX2, S100A12, S100A9, SAA1, SAA4, SCARB2, SCN9A, SDC1, SELE, SELL, SELP, SEMA3A, SERPINA1, SERPINA3, SERPINC1, SERPINE1, SERPINF1, SERPINF2, SERPINH1, SFRP4, SHBG, SHOX, SIGLEC1, SIRT1, SIRT6, SLBP, SLC11A1, SLC11A2, SLC22A4, SLC25A6, SLC26A1, SLC26A11, SLC26A2, SLC26A3, SLC26A4, SLC26A5, SLC26A6, SLC26A8, SLC2A10, SLC34A1, SLC34A3, SLC35D1, SLC38A4, SLC39A13, SLC40A1, SLC6A11, SLC6A13, SLC7A3, SMAD2, SMAD3, SMAD4, SMAD6, SMAP2, SMO, SMPD1, SMYD1, SNAI1, SNCA, SOD1, SOD2, SOST, SOX5, SOX6, SOX9, SP7, SPARC, SPON1, SPP1, SRC, SRF, SRSF7, SST, STARD10, STAT1, STAT3, STAT4, STAT5B, STEAP4, STRC, SUGCT, SUPT3H, SYK, SYNJ2BP, SYVN1, TAAR9, TAC3, TACR1, TCIRG1, TECTA, TECTB, TEK, TF, TFEB, TFRC, TGFA, TGFB1, TGFB2, TGFB3, TGFBR1, TGFBR2, TGIF1, TGM2, THBD, THBS1, THBS3, THY1, TIMP1, TIMP2, TLR10, TLR2, TLR3, TLR4, TLR5, TLR8, TLR9, TMED2, TMEM43, TMPO, TMSB4X, TNC, TNF, TNFAIP6, TNFRSF10A, TNFRSF10B, TNFRSF11A, TNFRSF11B, TNFRSF13C, TNFRSF17, TNFRSF1A, TNFRSF1B, TNFSF10, TNFSF11, TNFSF13, TNFSF13B, TNIP1, TNR, TNXB, TP53, TRAF1, TRAF3, TRAF6, TRAPPC1, TRAPPC10, TRAPPC2, TRAPPC2B, TRAPPC2L, TRAPPC3, TRAPPC3L, TRAPPC4, TRAPPC5, TRAPPC6A, TRAPPC6B, TRAPPC8, TRAPPC9, TREM1, TRPS1, TRPV1, TRPV4, TRPV6, TSHZ1, TSPO, TTC3, TTR, TUG1, TYR, TYRP1, UBA5, UCMA, UFC1, UFL1, UFM1, UFSP1, UFSP2, UGCG, UQCC1, USP14, USP50, VCAM1, VCAN, VDR, VEGFA, VIP, VTN, VWF, WRN, XBP1, XIAP, XYLT1, ZEB1, ZEB2, ZMPSTE24, ZNF687
Column: medi-101-e31009-s003.xlsx-Table3-Supplementary_Table3_the_main_targets_of_OA_from_GeneCards_and_DisGeNET_database

Genes (219): ABCB1, ACE, ADAM10, ADAM17, ADAMTS4, ADAMTS5, ADIPOQ, ADRB2, AGTR1, AHSA1, AKR1C1, AKR1C2, AKT1, ALB, ALK, ALOX15, ALOX5, ALPL, APP, ATM, BCL2, BCL2L1, BLK, BMP1, BMP4, BRAF, BRD4, CA2, CALCA, CALM1, CAMK2B, CASP1, CASP3, CASP8, CASP9, CCL2, CCND1, CCR1, CCR2, CCR5, CD14, CD38, CD40LG, CDK1, CDK2, CDK4, CDKN1A, CHUK, COL1A1, COMT, CPT2, CSF1R, CSK, CTNNB1, CTSB, CTSD, CTSG, CTSL, CXCL10, CXCL2, CXCL8, CXCR4, CYCS, DNMT3A, DRD2, EGF, EGFR, EIF2AK3, ELANE, ENPP1, EP300, EPAS1, EPHB2, ERBB2, ESR1, ESR2, EZH2, EZR, F2, F3, F7, F8, FGF1, FGF2, FGFR1, FGFR3, FLT1, FN1, FOS, FOSL1, GAPDH, GBA1, GBA2, GJA1, GPBAR1, GRB2, HDAC1, HDAC4, HIF1A, HMOX1, HNF4A, HSD11B1, HSP90AA1, HSP90B1, HSPA5, ICAM1, IDH1, IFNG, IGF1R, IGF2, IGFBP1, IGFBP2, IGFBP3, IKBKB, IL10, IL1A, IL1B, IL2, IL4, IL6, ITGA4, ITGAL, ITGB5, JAK1, JAK2, JUN, KDM1A, KDR, KIT, LGALS3, LRRK2, MAP3K8, MAPK1, MAPK14, MAPK3, MAPK8, MAPT, MDM2, MET, MIF, MMP1, MMP10, MMP12, MMP13, MMP14, MMP2, MMP3, MMP8, MMP9, MPO, MTOR, MYC, MYLK, NAMPT, NFE2L2, NFKB1, NFKBIA, NLRP3, NOS2, NR1H4, NR3C1, OPRM1, P2RX7, PIK3CA, PIK3CB, PIK3CD, PIK3CG, PLAU, PLG, PPARA, PPARG, PRKG1, PTGES, PTGS1, PTGS2, PTK2B, PTPN11, PTPN22, PTPRC, RAC1, RELA, RET, RUNX2, SELE, SELL, SELP, SERPINE1, SHBG, SIRT1, SLC2A1, SMO, SNCA, SOD1, SPP1, SRC, STAT1, STAT3, SYK, TEK, TGFB1, TGFBR1, TGFBR2, TGM2, THBD, TLR4, TLR9, TNF, TNFRSF1A, TP53, TRPV1, TRPV4, TTR, TXNRD1, UGCG, VCAM1, VDR, VEGFA, XBP1, XIAP
Column: medi-101-e31009-s005.xlsx-Table5-Supplementary_Table5_the_PPI_network_construction_of_key_targets_by_STRING_database

Genes (257): ABCB1, ACE, ACLY, ADA, ADAM10, ADAM17, ADAMTS4, ADAMTS5, ADIPOQ, ADRB2, AGTR1, AHSA1, AKR1C1, AKR1C2, AKT1, ALB, ALK, ALOX15, ALOX5, ALPL, APP, ATM, BCL2, BCL2L1, BLK, BMP1, BMP4, BRAF, BRD2, BRD3, BRD4, CA2, CA3, CALCA, CALM1, CAMK2B, CASP1, CASP3, CASP8, CASP9, CASR, CCL2, CCND1, CCR1, CCR2, CCR5, CD38, CD40LG, CDK1, CDK2, CDK4, CDKN1A, CHIA, CHUK, COL1A1, COMT, CPT2, CSF1R, CSK, CTNNB1, CTSB, CTSD, CTSG, CTSK, CTSL, CXCL10, CXCL2, CXCL8, CXCR4, CYCS, DDX3X, DNMT3A, DPEP1, DRD2, EGF, EGFR, EIF2AK3, ELANE, ENPP1, EP300, EPAS1, EPHB2, ERBB2, ESR1, ESR2, EZH2, EZR, F2, F3, F7, F8, FGF1, FGF2, FGFR1, FGFR3, FLT1, FLT3LG, FN1, FOLR2, FOS, FOSL1, FTO, FUT1, GAA, GAPDH, GBA1, GBA2, GC, GJA1, GPBAR1, GPT2, GRB2, HDAC1, HDAC4, HIF1A, HMOX1, HNF4A, HPGD, HPSE, HSD11B1, HSP90AA1, HSP90B1, HSPA5, HSPG2, HTR2A, ICAM1, ID1, IDH1, IFNG, IGF1R, IGF2, IGFBP1, IGFBP2, IGFBP3, IKBKB, IL10, IL1A, IL1B, IL2, IL4, IL6, ITGA4, ITGAL, ITGB5, JAK1, JAK2, JUN, KCNJ5, KDM1A, KDR, KIT, LGALS3, LRRK2, MAP3K8, MAPK1, MAPK14, MAPK3, MAPK8, MAPT, MC1R, MDM2, MET, MIF, MMP1, MMP10, MMP12, MMP13, MMP14, MMP2, MMP3, MMP8, MMP9, MPO, MTOR, MYC, MYLK, NAMPT, NFE2L2, NFKB1, NFKBIA, NLRP3, NOS2, NR1H4, NR1I2, NR1I3, NR3C1, OCA2, OPRD1, OPRK1, OPRM1, P2RX3, P2RX7, PDE1C, PEPD, PIK3CA, PIK3CB, PIK3CD, PIK3CG, PLA2G2A, PLAU, PLG, PPARA, PPARG, PREP, PRF1, PRKG1, PTGES, PTGS1, PTGS2, PTK2B, PTPN11, PTPN22, PTPRC, RAC1, RELA, RET, RUNX2, SCN9A, SELE, SELL, SELP, SERPINE1, SHBG, SIRT1, SLC2A1, SMO, SNCA, SOD1, SPP1, SRC, STAT1, STAT3, SYK, TACR1, TEK, TGFB1, TGFBR1, TGFBR2, TGM2, THBD, TLR4, TLR9, TNF, TNFRSF1A, TP53, TRAP1, TRPV1, TSPO, TTR, TXNRD1, TYR, UGCG, VCAM1, VDR, VEGFA, XBP1, XIAP
Column: medi-101-e31009-s007.xlsx-Table7-Supplementary_Table7_the_drugs-ingredients-targets-disease-pathways_network_construction_by_Cytoscape_3_7_2_software

Genes (257): ABCB1, ACE, ACLY, ADA, ADAM10, ADAM17, ADAMTS4, ADAMTS5, ADIPOQ, ADRB2, AGTR1, AHSA1, AKR1C1, AKR1C2, AKT1, ALB, ALK, ALOX15, ALOX5, ALPL, APP, ATM, BCL2, BCL2L1, BLK, BMP1, BMP4, BRAF, BRD2, BRD3, BRD4, CA2, CA3, CALCA, CALM1, CAMK2B, CASP1, CASP3, CASP8, CASP9, CASR, CCL2, CCND1, CCR1, CCR2, CCR5, CD38, CD40LG, CDK1, CDK2, CDK4, CDKN1A, CHIA, CHUK, COL1A1, COMT, CPT2, CSF1R, CSK, CTNNB1, CTSB, CTSD, CTSG, CTSK, CTSL, CXCL10, CXCL2, CXCL8, CXCR4, CYCS, DDX3X, DNMT3A, DPEP1, DRD2, DUOXA1, EGF, EGFR, EIF2AK3, ELANE, ENPP1, EP300, EPAS1, EPHB2, ERBB2, ESR1, ESR2, EZH2, EZR, F2, F3, F7, F8, FGF1, FGF2, FGFR1, FGFR3, FLT1, FLT3LG, FN1, FOLR2, FOS, FOSL1, FTO, FUT1, GAA, GAPDH, GBA1, GBA2, GC, GJA1, GPBAR1, GPT2, GRB2, HDAC1, HDAC4, HIF1A, HMOX1, HNF4A, HPGD, HPSE, HSD11B1, HSP90AA1, HSP90B1, HSPA5, HSPG2, HTR2A, ICAM1, IDH1, IFNG, IGF1R, IGF2, IGFBP1, IGFBP2, IGFBP3, IKBKB, IL10, IL1A, IL1B, IL2, IL4, IL6, ITGA4, ITGAL, ITGB5, JAK1, JAK2, JUN, KCNJ5, KDM1A, KDR, KIT, LGALS3, LRRK2, MAP3K8, MAPK1, MAPK14, MAPK3, MAPK8, MAPT, MC1R, MDM2, MET, MIF, MMP1, MMP10, MMP12, MMP13, MMP14, MMP2, MMP3, MMP8, MMP9, MPO, MTOR, MYC, MYLK, NAMPT, NFE2L2, NFKB1, NFKBIA, NLRP3, NOS2, NR1H4, NR1I2, NR1I3, NR3C1, OCA2, OPRD1, OPRK1, OPRM1, P2RX3, P2RX7, PDE1C, PEPD, PIK3CA, PIK3CB, PIK3CD, PIK3CG, PLA2G2A, PLAU, PLG, PPARA, PPARG, PREP, PRF1, PRKG1, PTGES, PTGS1, PTGS2, PTK2B, PTPN11, PTPN22, PTPRC, RAC1, RELA, RET, RUNX2, SCN9A, SELE, SELL, SELP, SERPINE1, SHBG, SIRT1, SLC2A1, SMO, SNCA, SOD1, SPP1, SRC, STAT1, STAT3, SYK, TACR1, TEK, TGFB1, TGFBR1, TGFBR2, TGM2, THBD, TLR4, TLR9, TNF, TNFRSF1A, TP53, TRAP1, TRPV1, TSPO, TTR, TXNRD1, TYR, UGCG, VCAM1, VDR, VEGFA, XBP1, XIAP
Column: medi-101-e31009-s007.xlsx-Table7-Unnamed_1

Genes (956): ABCB1, ACAA2, ACAN, ACE, ACLY, ACO1, ACOT11, ACP5, ACTA2, ACTB, ADA, ADAM10, ADAM12, ADAM17, ADAMTS14, ADAMTS15, ADAMTS3, ADAMTS4, ADAMTS5, ADAMTS9, ADAMTSL1, ADCY3, ADGRG2, ADIPOQ, ADRB2, AEBP1, AGA, AGER, AGTR1, AHSA1, AIMP2, AIP, AK4, AKR1C1, AKR1C2, AKT1, ALB, ALCAM, ALDH1A2, ALK, ALOX15, ALOX5, ALPL, ANAPC4, ANGPT1, ANKH, ANXA1, ANXA5, AP3D1, APOE, APOH, APP, ARID1B, ARL13B, ARSA, ARSH, ASPN, ATG3, ATM, ATP1A3, ATP6V0A2, ATP6V1B2, ATP7B, AVL9, B2M, BCL2, BCL2L1, BCL2L11, BDNF, BECN1, BGLAP, BGN, BLK, BLZF1, BMP1, BMP2, BMP4, BMP5, BMP6, BMP7, BRAF, BRCA2, BRD2, BRD3, BRD4, BSG, BST1, BTLA, BTNL2, C1R, C1S, CA10, CA2, CA3, CAGE1, CALCA, CALCR, CALM1, CAMK2B, CANT1, CANX, CARD16, CASC3, CASP1, CASP3, CASP8, CASP9, CASR, CAST, CAT, CCK, CCL1, CCL18, CCL2, CCL20, CCL3, CCL4, CCL5, CCN2, CCN4, CCN6, CCND1, CCR1, CCR2, CCR5, CCR6, CCR7, CCT3, CD14, CD163, CD244, CD247, CD274, CD28, CD34, CD36, CD38, CD4, CD40, CD40LG, CD44, CD68, CD79A, CD80, CD86, CDH1, CDK1, CDK2, CDK4, CDKN1A, CDKN1B, CDKN2A, CEACAM16, CENPP, CFI, CFLAR, CHADL, CHI3L1, CHIA, CHIT1, CHST11, CHST3, CHUK, CIITA, CILP, CLCN7, CLIC1, CLIC4, CLOCK, CLU, CMC1, CNGB1, COG4, COG5, COL10A1, COL11A1, COL11A2, COL1A1, COL1A2, COL2A1, COL3A1, COL5A1, COL5A2, COL6A2, COL9A1, COL9A2, COL9A3, COMP, COMT, COX5A, CP, CPB2, CPNE4, CPSF6, CPT2, CR1, CRADD, CRBN, CREB3L1, CREB3L3, CRH, CRK, CRP, CRYAA, CSF1, CSF1R, CSF2, CSF3, CSK, CTDSP2, CTLA4, CTNNB1, CTRL, CTSB, CTSD, CTSG, CTSK, CTSL, CX3CL1, CX3CR1, CXADR, CXCL1, CXCL10, CXCL12, CXCL2, CXCL5, CXCL6, CXCL8, CXCL9, CXCR3, CXCR4, CXCR5, CYCS, CYLD, CYP27B1, DAPP1, DCN, DDB1, DDR2, DDRGK1, DDX3X, DIO2, DKK1, DMP1, DNMT1, DNMT3A, DOCK11, DOT1L, DPEP1, DPYSL2, DRD2, DSPP, DUS4L, DYNC1I1, EBI3, EDEM2, EDIL3, EDN1, EEF2, EFEMP1, EFEMP2, EGF, EGFR, EIF2AK3, ELANE, ELAVL2, ELF3, ELN, EMP1, EMSY, ENG, ENO1, ENPP1, EP300, EPAS1, EPHB2, EPO, ERBB2, ERCC4, ERCC6, ESD, ESR1, ESR2, ETFA, EXT1, EXT2, EZH2, EZR, F2, F2RL1, F3, F5, F7, F8, F9, FAM20C, FAM53A, FAS, FASLG, FBLN1, FBLN2, FBLN5, FBN1, FBN2, FCGR2A, FCGR2B, FCGR3A, FCGR3B, FCRL3, FGA, FGF1, FGF18, FGF2, FGF23, FGF3, FGF7, FGFR1, FGFR2, FGFR3, FKBP14, FLG, FLT1, FMO1, FMOD, FMR1, FN1, FOLR2, FOS, FOSL1, FOXM1, FOXO3, FOXP3, FRZB, FSTL1, FTL, FTO, GAA, GABPA, GAL, GALNS, GALNT3, GAPDH, GBA1, GBA2, GBP4, GDF5, GDF6, GGA3, GGCT, GGT1, GGTLC3, GH1, GHR, GHRHR, GHRL, GJA1, GLA, GLIS3, GLS, GLT8D1, GLYAT, GNA11, GNAQ, GNAS, GNL3, GNS, GORASP1, GPBAR1, GPI, GPR101, GPR33, GPT, GPT2, GRAP2, GRB2, GREM1, GRN, GSTA3, GSTK1, GUCY2C, GZMB, H2AC18, H2BC4, H3-7, HABP2, HADHA, HAMP, HAPLN1, HAS1, HDAC1, HDAC4, HECW1, HELLS, HFE, HGD, HGF, HIBCH, HIF1A, HLA-A, HLA-B, HLA-DPA1, HLA-DPB1, HLA-DQA1, HLA-DQA2, HLA-DQB1, HLA-DRB1, HLA-DRB5, HMGB1, HMOX1, HNF4A, HNRNPL, HOXD10, HP, HPD, HPGD, HPS5, HPS6, HPSE, HRAS, HSD11B1, HSP90AA1, HSP90B1, HSPA4, HSPA5, HSPD1, HTR2A, HTRA1, IBSP, ICAM1, ICOSLG, IDH1, IDH2, IDH3A, IDS, IDUA, IFNA1, IFNB1, IFNG, IGF1, IGF1R, IGF2, IGF2R, IGFBP1, IGFBP2, IGFBP3, IHH, IKBKB, IKZF1, IL10, IL10RA, IL11, IL13, IL15, IL16, IL17A, IL17F, IL17RA, IL18, IL18BP, IL18R1, IL19, IL1A, IL1B, IL1R1, IL1RAPL2, IL1RN, IL2, IL22, IL22RA1, IL23A, IL23R, IL26, IL2RA, IL2RB, IL3, IL32, IL37, IL4, IL5, IL6, IL6R, IL6ST, IL7, IMMT, INA, INS, IRAK3, IRF5, ISOC2, ITGA4, ITGAL, ITGAM, ITGB2, ITGB3, ITGB5, JAK1, JAK2, JAM3, JUN, KCNJ5, KCTD13, KDM1A, KDR, KIF22, KIF26B, KIF7, KIR2DS4, KIRREL3, KIT, KL, KMT2D, KRAS, KRTAP10-1, LAMP1, LBR, LECT2, LEP, LEPR, LGALS1, LGALS3, LIF, LIG4, LMNA, LMNB1, LMX1B, LOC102724197, LOX, LOXL2, LPAR1, LPL, LRCH1, LRP1, LRP2, LRP5, LRRC32, LRRK2, LTA, LTB, LTBP1, LTBP2, LTBP3, LY96, LYZ, LZTS1, MACIR, MAEA, MAF, MAFB, MAP1LC3B, MAP2K7, MAP3K8, MAPK1, MAPK14, MAPK3, MAPK8, MAPT, MATN1, MATN3, MATN4, MBL2, MC1R, MCF2L, MDM2, MEFV, MEN1, MEPE, MET, MFAP5, MFHAS1, MGP, MIA2, MICA, MIF, MITF, MMP1, MMP10, MMP12, MMP13, MMP14, MMP17, MMP2, MMP3, MMP8, MMP9, MMRN1, MPHOSPH9, MPO, MRAP, MRC1, MSC, MSN, MT-CO2, MTHFR, MTOR, MTX1, MVP, MYC, MYH11, MYH13, MYLK, MYOF, NAMPT, NAV3, NCAM1, NCOA3, NDUFS8, NDUFV1, NFE2L2, NFKB1, NFKB2, NFKBIA, NFKBIL1, NGF, NINL, NLRP1, NLRP3, NME2, NOD2, NOG, NOS2, NOTCH1, NPPC, NPY, NR1H4, NR1I2, NR1I3, NR3C1, NR4A2, NRAS, NSD2, NT5E, OCRL, OLAH, OPA1, OPCML, OPRD1, OPRK1, OPRM1, OPTC, OR1L1, OSM, OTOG, OTULIN, P2RX3, P2RX7, P3H1, P3H3, P4HB, PADI4, PALM, PALMD, PCMTD1, PDCD1, PDCD5, PDCD6IP, PDE1C, PDHA1, PDZD11, PECR, PEPD, PF4, PHEX, PIGB, PIK3CA, PIK3CB, PIK3CD, PIK3CG, PKLR, PLA2G2A, PLAU, PLAUR, PLCD1, PLEKHA7, PLG, PLOD1, PLOD2, PLS3, PNOC, POLDIP2, POMC, POSTN, POU3F3, PPARA, PPARG, PPP2R1A, PRDM10, PREP, PRF1, PRG4, PRKAA1, PRKAA2, PRKAB1, PRKAR1A, PRKG1, PRKN, PRL, PROCR, PRODH, PRRC2A, PRTN3, PSAP, PSMB1, PSTPIP1, PTEN, PTGES, PTGS1, PTGS2, PTH, PTH1R, PTHLH, PTK2B, PTPN11, PTPN22, PTPRC, PYCARD, RAC1, RAN, RAPH1, RARRES2, RBM6, RCN3, RECK, REL, RELA, RELB, RELN, RET, RETN, RNF19A, RUNX2, RYR3, S100A12, S100A4, S100A8, S100A9, SAA1, SAA4, SCARB2, SCN3A, SCN9A, SCRN1, SCUBE1, SDC1, SDCBP, SDHA, SEC23A, SELE, SELL, SELP, SEMA3A, SERPINA1, SERPINA3, SERPINC1, SERPINE1, SERPINF1, SERPINF2, SERPINH1, SFRP1, SFRP4, SGCG, SHBG, SHOX, SIGLEC1, SIRT1, SIRT6, SLBP, SLC11A1, SLC11A2, SLC22A4, SLC25A6, SLC26A1, SLC26A11, SLC26A2, SLC26A3, SLC26A4, SLC26A5, SLC26A6, SLC26A8, SLC2A1, SLC2A10, SLC34A1, SLC34A3, SLC35D1, SLC35D4, SLC38A4, SLC39A13, SLC39A8, SLC40A1, SLC44A2, SLC52A1, SLC6A11, SLC6A13, SLC7A3, SMAD2, SMAD3, SMAD4, SMAD6, SMAP2, SMO, SMPD1, SMYD1, SNAI1, SNCA, SOD1, SOD2, SORBS2, SOST, SOX5, SOX6, SOX9, SP7, SPARC, SPON1, SPP1, SRC, SRF, SRSF7, SST, STARD10, STAT1, STAT3, STAT4, STAT5B, STEAP4, STMN2, STRC, SUGCT, SUPT3H, SYK, SYNJ2BP, SYT1, SYVN1, TAAR9, TAC1, TAC3, TACR1, TBC1D1, TCIRG1, TECTA, TECTB, TEK, TF, TFEB, TFPI2, TFRC, TGFA, TGFB1, TGFB2, TGFB3, TGFBR1, TGFBR2, TGIF1, TGM2, THBD, THBS1, THBS3, THY1, TIMP1, TIMP2, TIMP3, TLR10, TLR2, TLR3, TLR4, TLR5, TLR8, TLR9, TMED2, TMEM43, TMPO, TMSB4X, TNC, TNF, TNFAIP6, TNFRSF10A, TNFRSF10B, TNFRSF11A, TNFRSF11B, TNFRSF13C, TNFRSF17, TNFRSF1A, TNFRSF1B, TNFSF10, TNFSF11, TNFSF13, TNFSF13B, TNFSF15, TNIP1, TNR, TNXB, TP53, TRAF1, TRAF3, TRAF6, TRAP1, TRAPPC1, TRAPPC10, TRAPPC2, TRAPPC2B, TRAPPC2L, TRAPPC3, TRAPPC3L, TRAPPC4, TRAPPC5, TRAPPC6A, TRAPPC6B, TRAPPC8, TRAPPC9, TREM1, TRIM2, TRPS1, TRPV1, TRPV4, TRPV6, TSHZ1, TSKU, TSPO, TTC3, TTR, TUG1, TXNRD1, TYR, TYRP1, UBA5, UCMA, UFC1, UFL1, UFM1, UFSP1, UFSP2, UGCG, UNC5C, UQCC1, USP14, USP50, VCAM1, VCAN, VDAC2, VDR, VEGFA, VIM, VIP, VTN, VWF, WNK1, WNT16, WNT5A, WRN, XBP1, XIAP, XYLT1, YWHAQ, ZEB1, ZEB2, ZMPSTE24, ZNF687
Column: medi-101-e31009-s004.xlsx-Table4-Unnamed_1

Genes (253): ABCB1, ACE, ACLY, ADA, ADAM10, ADAM17, ADAMTS4, ADAMTS5, ADIPOQ, ADRB2, AGTR1, AHSA1, AKR1C1, AKR1C2, AKT1, ALB, ALK, ALOX15, ALOX5, ALPL, APP, ATM, BCL2, BCL2L1, BLK, BMP1, BMP4, BRAF, BRD2, BRD3, BRD4, CA2, CA3, CALCA, CALM1, CAMK2B, CASP1, CASP3, CASP8, CASP9, CASR, CCL2, CCND1, CCR1, CCR2, CCR5, CD14, CD38, CD40LG, CDK1, CDK2, CDK4, CDKN1A, CHIA, CHUK, COL1A1, COMT, CPT2, CSF1R, CSK, CTNNB1, CTSB, CTSD, CTSG, CTSK, CTSL, CXCL10, CXCL2, CXCL8, CXCR4, CYCS, DDX3X, DNMT3A, DPEP1, DRD2, EGF, EGFR, EIF2AK3, ELANE, ENPP1, EP300, EPAS1, EPHB2, ERBB2, ESR1, ESR2, EZH2, EZR, F2, F3, F7, F8, FGF1, FGF2, FGFR1, FGFR3, FLT1, FN1, FOLR2, FOS, FOSL1, FTO, GAA, GAPDH, GBA1, GBA2, GJA1, GPBAR1, GPT2, GRB2, HDAC1, HDAC4, HIF1A, HMOX1, HNF4A, HPGD, HPSE, HSD11B1, HSP90AA1, HSP90B1, HSPA5, HTR2A, ICAM1, IDH1, IFNG, IGF1R, IGF2, IGFBP1, IGFBP2, IGFBP3, IKBKB, IL10, IL1A, IL1B, IL2, IL4, IL6, ITGA4, ITGAL, ITGB5, JAK1, JAK2, JUN, KCNJ5, KDM1A, KDR, KIT, LGALS3, LRRK2, MAP3K8, MAPK1, MAPK14, MAPK3, MAPK8, MAPT, MC1R, MDM2, MET, MIF, MMP1, MMP10, MMP12, MMP13, MMP14, MMP2, MMP3, MMP8, MMP9, MPO, MTOR, MYC, MYLK, NAMPT, NFE2L2, NFKB1, NFKBIA, NLRP3, NOS2, NR1H4, NR1I2, NR1I3, NR3C1, OPRD1, OPRK1, OPRM1, P2RX3, P2RX7, PDE1C, PEPD, PIK3CA, PIK3CB, PIK3CD, PIK3CG, PLA2G2A, PLAU, PLG, PPARA, PPARG, PREP, PRF1, PRKG1, PTGES, PTGS1, PTGS2, PTK2B, PTPN11, PTPN22, PTPRC, RAC1, RELA, RET, RUNX2, SCN9A, SELE, SELL, SELP, SERPINE1, SHBG, SIRT1, SLC2A1, SMO, SNCA, SOD1, SPP1, SRC, STAT1, STAT3, SYK, TACR1, TEK, TGFB1, TGFBR1, TGFBR2, TGM2, THBD, TLR4, TLR9, TNF, TNFRSF1A, TP53, TRAP1, TRPV1, TRPV4, TSPO, TTR, TXNRD1, TYR, UGCG, VCAM1, VDR, VEGFA, XBP1, XIAP
Column: medi-101-e31009-s004.xlsx-Table4-Unnamed_2

Paper: PMC9592334
